Source: Rummagene, which extracts columns of genes from supplementary tables. Genes are given as human symbols even where the study used another organism, and not in the table's order.

Genes (8): CD34 MPO CD5 MME CD8A ANPEP KIT CD33
Column: cjh-44-12-977.nxml-表2-分子标志

Paper: PMC10834867
